Source: Rummagene, which extracts columns of genes from supplementary tables. Genes are given as human symbols even where the study used another organism, and not in the table's order.

Genes (15): HSPG2 BMP1 ASCL2 COL4A2 TGFB1 LAIR2 RUNX1 FSCN1 PLOD1 FLT4 COL5A1 MICALL2 LPCAT1 PMEPA1 TWIST2
Column: cells-14-00970.nxml-Table_2-Gene_ID

Genes (15): MAP3K4 TPD52L1 FXYD3 FOXK1 IGF1R MET ALDH1A3 SYK SPINT1 NOTCH1 PTPN14 FBN2 JAG1 TGM2 BCL2
Column: cells-14-00970.nxml-Table_2-Gene_ID_1

Genes (14): BMP7 SLC27A2 ZBTB7C LRP2 SVEP1 FRAS1 ACSS1 LRP5 FGFR2 NRP2 PEG10 EPHB4 LARGE2 MSX2
Column: cells-14-00970.nxml-Table_2-Gene_ID_2

Paper: PMC12249213
